Paper: PMC11294089
Gene lists read by software from the paper's tables and supplementary files (Rummagene). Names were converted to human gene symbols, whatever the organism studied; row order is not kept.

Column: fgene-15-1431564.nxml-TABLE_1-Regulation
Genes (12): PDLIM7, RNF4, PTPA, RIPK3, NEK9, SMURF2, ZNF350, CELF2, SIRT1, ATM, PRMT5, SENP7

Column: fgene-15-1431564.nxml-TABLE_3-Role
Genes (21): RB1, CSDE1, HDAC6, TBK1, BCL2A1, RLIM, TIAM1, METTL3, FBP1, TWIST1, URI1, CDK9, CD274, CARM1, AR, E2F1, HMGB1, TFE3, RIPK1, MDM2, TRIM24
